Paper: PMC7224208
Source: Rummagene, which extracts columns of genes from supplementary tables. Genes are given as human symbols even where the study used another organism, and not in the table's order.

Column: 42003_2020_965_MOESM2_ESM.xlsx-Regulators_DR_DEGs_SCAT_EWAT-2000-2019_QIAGEN_All_rights_reserved
Caption: Supplementary Data 1
Genes (408): LEPR PDE8A LPIN1 FMO3 ZBTB20 MLXIPL ADIPOQ TCP1 NONO INSR SLC2A1 PCYT2 TCF7L2 JUNB MFSD2A RGCC U2AF2 HOXA10 RIPK2 PNPLA2 EIF2AK4 IVNS1ABP FBXW7 PSME3 SATB2 ERN1 ELOVL5 DDX24 LRRC8C UCP1 MLX CREM ANGPT1 ATXN3 ATIC CREBBP SLC5A10 IDH1 GH1 CASP1 NFIL3 TOP2B CLOCK NR1I3 HAMP MYC SIRT2 ACOX1 PHYH BCAS2 ABCB7 MEDAG SIRT3 SLCO1B3 ALDH1A1 NOS2 HADHA PADI4 BCKDK SLC2A4 OGA RXRB BAG6 LIF MAP4K4 PEBP1 CCDC3 GNMT MED1 GCLM GCG TGFB1 CERS6 DGAT1 GLI1 MAPK9 INS ERBB2 ETV5 MBTPS1 CIDEC NR0B1 CREB1 DDB1 MARCHF6 CREBZF LIPE FGF21 PPARGC1B STK25 NPPB EPAS1 CCDC8 VEGFB HSD11B1 GPD1 HSD17B13 RNF139 SCD FOXO3 SOD2 AGL HMGA2 ACACB LDLR OMA1 NR0B2 RARRES2 NEUROG3 ACLY NAB1 EGF DMTF1 REL AGRP JUN GPBAR1 TRIM27 OSBP PIK3CA PPARG WWOX NOX5 CEBPB LEP PLAAT3 SREBF2 BRD8 BDNF EOMES ATP2A2 ATG16L1 NCOA6 CEBPA CYP3A4 BHMT IARS1 IL6 CYP19A1 PAFAH2 SLC13A1 SLC25A10 ARV1 PRKCI UPP1 ESR2 SIRT1 GCK INSIG2 IL22RA1 NCOA2 XBP1 BRD7 SCAP HMGB1 UCP2 SRSF2 CYP27A1 THRB CYB5R4 FXN TP53RK TXNIP GPAT3 PTEN SP3 MED13 RHBDD3 SLC9C1 TRIB3 AGPAT2 PPARD FECH OPRK1 TFE3 PLIN1 A2M ST6GALNAC2 QRFP GRM5 BANP FANCD2 KLF11 RETN PDYN KPNA1 ATG7 TAOK2 OBP2B NEDD4L ELOVL2 UCHL3 FGF10 HTT FA2H KAT2B EGR1 NRIP1 BCL2L12 MED15 REV1 SH3TC2 NCF2 FDX2 MSH2 HDAC3 PPP1R13B MAPK8 FBXL5 IFRD1 TNF NR1I2 THRSP CD36 TYSND1 ALDH2 POR NR2F6 CD79A SLC25A13 ATF4 PIAS1 FASN G6PD CYP51A1 SELL NRG4 CD79B BMAL1 RXRG OSBPL8 HNF1A MED30 HSPA5 THRA CCNC ATP7B TRIB1 GLUD1 IFNG VHL SCARB1 SREBF1 RELA HNF4A NKX2-5 NCOA5 FDXR PPARA BRCA2 DBI HSPB1 GPX1 PML BTC NR4A1 CREB3 SLC25A4 DDB2 PARP2 SLC11A1 MTOR IGF2 COP1 WDFY2 PRKAG3 HMGA1 BTNL2 ANGPTL4 NR1H3 STAT5B PRKCB MACROH2A1 NCOR1 UIMC1 COL6A1 NOXO1 MRAP2 PTPN1 EBF1 KCNE3 MIF GPER1 HUWE1 IGF2BP2 ATF1 FAM120B LAMTOR1 CALR MDM4 IFNAR1 CFTR RRAD SLC26A1 RXRA RASSF6 LRPAP1 USF2 FAIM POU2F1 APOA1 FOXO1 FGF19 NCOR2 RASSF3 TFRC MPZ PPARGC1A TSPO TP53 ENTPD5 UACA SIRT6 AKT1 CETP NR1H2 MAPK14 IQCB1 FOXO4 CSF1 PDE10A BHLHE40 FOXC2 OSMR RORA VDR FOS RPTOR INSIG1 SRXN1 ADRB2 AGT ACBD3 STK17A FDFT1 IRF6 LMNB1 ESRRA SOAT1 PTGDS IGF1 RGS2 WT1 SLC13A5 RASAL3 TG BPNT1 IRS1 BSCL2 DGAT2 KLRC1 FKBP4 MAD2L1 NFYA GHRL KLF15 CYP7A1 L1CAM GYS2 FUT8 HUS1 ACACA NPC1 NFE2L2 MAF SLCO1C1 PRKAA1 TSC2 SP1 CCT5 RORC CTNNB1 ASXL1 PEX5L NR2C2 HINT2 MC2R MTA2 PON3 SLC39A14 AHR SIDT2 TRAFD1 NEU1 EGR2 IRS2 SPP1 PLA2G2F RBM5 YAP1 CNR1 ABCA1 CD8A NR1D1 SLC16A2 ASXL2 KLF1 NR1H4 MUC1 PRKAA2 PDX1 PILRA APOB PRMT5 SOX4 ARRB1 PPP1R3G SOD1

Column: 42003_2020_965_MOESM2_ESM.xlsx-Regulators_UR_DEGs_SCAT_EWAT-2000-2019_QIAGEN_All_rights_reserved
Caption: Supplementary Data 1
Genes (504): SYK TLR3 SIM1 TSC2 AP1M1 CD40LG F2RL1 TRIM5 PRKAA1 TNFSF10 ALDH1A2 NR1I2 EBI3 PRKG1 SOAT1 TAB1 TLR9 IL5 KRAS STRAP COMMD1 REL SLC9A3 MAP2K3 SP110 BMP15 ID1 SLC19A1 FDPS SLCO1C1 ZEB1 PPP1R3A TRIM13 HERC5 NTRK2 B2M CFTR SASH1 BAK1 CRKL NKX2-3 TREM1 RNF43 DUSP1 PER3 NSD2 TPPP3 GMNN ARNT2 VSX2 RELN VHL PDLIM2 SOCS1 NRXN1 CTF1 ACKR2 ANKRD13C BHLHE40 PTEN MAGEA11 SLC9A6 PLCG2 TAF4B ADCYAP1 MLXIP COL7A1 ITK CD38 SMARCA4 IL18R1 CXCL12 IFNL4 IKZF2 TRIM32 BTNL2 RELA IFI16 TLR4 XRCC5 UBE2K DDIT3 IL1RN MAPKAP1 TGFBR1 ORMDL3 PPP2CA HIF1A BCL3 BCL2L1 TET2 TAP1 WNT5A ARHGAP21 SATB1 TRIM58 DLK1 ARRB1 NOS2 BMP7 NFKBIA MACROH2A1 UBA7 IL17A SLC15A4 CLOCK AHR ISG15 ATF5 MARK2 ARRB2 IRF9 IFNAR2 IL13 MSR1 SIRT1 ING2 TLR2 EGR1 MED6 POR HDAC1 TRIM9 MUC1 RNASEL APP LMNA MYD88 SAFB PCBP2 SLC39A4 KPNA1 FZD9 TRIM66 TICAM2 EAF2 TRIM67 OSMR ZNF451 CD44 PSMB9 RNASEH2B IBSP NLRC5 KIF1B MECOM IFNA21 A4GALT IFNE BRCA1 CREBBP IRF4 HDAC10 NCAM1 KCNE3 EMD EIF2AK2 GZMB PLIN5 MKNK1 GNL3L PLAU SPI1 MTPN FOXO3 AKAP13 TLR7 BMI1 FADD SGPL1 NKX2-1 PRDM1 SLC13A1 MLX PLCG1 PPARGC1A NLRX1 HMOX1 NRAS TGFB1I1 PAX6 IL27 GSK3A FGF7 WNT4 IRF7 C1QA ZNF382 CNTF FECH LCN2 IL12B GGT7 RUNX3 POU2F1 EP300 PIK3R2 COL1A2 ENTPD2 MID2 WNT3A TYK2 DPH5 ADGRL2 GIPC1 STAT5A UBD IKBKE INHBB FGF10 RAPGEF4 SNCA ALK PTK2B CXCL10 IL6ST CFLAR MAVS HOXD3 IKZF3 PARP9 IRF8 TRIM37 GNA15 GSTP1 SPARC BTK CCR2 IFNL1 EBF1 WDR77 LY6E IL6 CUL2 PRKCA NEDD9 IGF1 IL10RA GGN CXCR4 FOXO1 NR1H3 MYC IFNA2 IRF1 USP13 ARTN MSC CDC73 IRAK4 IRF2 RGS1 TNFRSF8 IFNL3 PPIF SOX1 GDF10 IFI30 ZFYVE16 IFNLR1 MAPK1 S100A8 PTGES2 ENG ACVRL1 RHO EIF3I IFNGR1 IFNA10 ABHD5 ETV1 IFNA7 STING1 MAP3K7 IL7 SUMO2 SAMSN1 PIAS4 ASCC1 CGAS AGTR1 TRIM50 CNOT7 TNK1 TGFB1 MKNK2 DNAJA1 IL2RG DOCK8 IL3 CRTC1 RRM2 STAT2 SAFB2 HOXD10 RPSA SUMO3 SMURF1 TIMP3 NPC2 SKI SERPINH1 BRD2 WT1 PJA1 IFNA5 USP18 IFNK ELOC ELOVL5 GNAQ NBEAL2 IFIH1 IFNG STAT3 CRTAP RICTOR CEBPA CAT INHBA SFN DDX4 CTSG IKBKB IKBKG ELOB NCOA2 PIK3R1 ABCC9 POLDIP3 LIPE IGBP1 ESR1 KLF2 PRCC TREX1 COL18A1 RNASEH2A PTGER4 PRKRA SRD5A2 KDM6B LY6K HLTF PLK4 EIF4EBP2 SOX4 AR IFNAR1 TAPBP CHUK BCOR NFKB1 ERN1 IFNA6 HTT TAF12 PRR13 VCAN FOXH1 MAFB ACER3 ATF4 PML FBXO44 EIF2AK3 IL21 EIF4EBP1 SCARA5 BCL6 JAK1 SMURF2 CBX5 JAK2 HDGF SFTPA1 RARA TRIM8 IRF3 PRL BCL2L11 STK11 TRIM36 SMAD5 UCP1 PARP1 MLST8 COLEC12 CSF1 MITF DYNLRB1 EZH2 CTBP1 CELA1 BSCL2 NFIB CYB5R4 IFNA14 PPARA SOX3 IFNB1 NUPR1 ZBED6 RBP1 IL2 MAP2K5 ARRDC3 ZBP1 NR1I3 TNF STAT6 NLRP12 ANGPTL4 ERBB2 UBE2I CD28 PGR INHA CD40 STK16 DNASE2 TRIM24 KHDRBS2 IFNGR2 PLK2 GAPDH MAP2K6 NEUROG1 STAT5B IL10 CCL5 TRIM21 TP73 BMPR1B CEBPB EPO OGA EIF4B ATF3 IGFBP3 TICAM1 ERG CTDSPL2 IRF5 CREBZF IFNA16 IFNA8 TIMELESS DICER1 SPRY1 MAP3K8 TGFB2 S100A9 TRADD OAS1 GNA14 CSF3 CRP LRAT EIF3A STAT1 KLF4 CSNK1E PAF1 SOCS3 DCAF1 PPARD OSM STAT4 VAV3 SLC4A5 IFNA4 FOS DNAJB4 LDLR NOTCH1 TP53 IL1B RUNX1 PROCR CDON ANK2 BRD4 ZMPSTE24 TNFRSF4 COLQ IL4 IL12A TRIB3 TGM2 IL1A SNAPC5 CD24 NFATC2 TAF4 SART1 PPARG SP1 MTOR CYP1B1 RIGI TBK1 NR3C1 SCARA3

Column: 42003_2020_965_MOESM2_ESM.xlsx-Regulators_DR_DEGs_SCAT_only-2000-2019_QIAGEN_All_rights_reserved
Caption: Supplementary Data 1
Genes (493): ADRA1A GPD1 PKM CHADL ARF4 CCR2 GRM2 C1QTNF12 AOPEP NTNG2 TXNIP SLC16A3 BIRC7 AKT1 PISD DUSP1 SIRT3 PPARA OMA1 LMNB1 COX6A2 GPR84 UCP1 ABCB6 LIPE FMOD NR4A2 RETNLB EP300 SCD ADIPOR2 COL2A1 DDT AGTR1 FST ABCD1 ERBB4 PPARGC1A CRYAB LEPR ATIC ATG9B KHK ZNF202 NRG1 NPPC EGF NFYB ACADS NOS2 INAVA PLIN5 SP1 RAB11A DOCK2 NCOA2 INS WWTR1 ATG7 BCL2L1 LCAT RORA VEGFA AZU1 MAP2K3 STUB1 SIRT1 ACTN4 MPC1 OGT ONECUT1 RICTOR SREBF1 KRAS SLC7A11 NAGLU PRKCZ ACO1 ENTPD5 NUPR1 APOC1 WNT5B POR PTH LONP1 THBS1 LMX1B MRTFA TUG1 MSRA ADRB3 NR3C2 REXO4 AIP NRF1 GATA6 TRAF3IP2 HK2 BRD4 DGKE SLC25A13 TGFBR2 HSPA5 ADRB2 HNF4A IGFBP3 NIBAN2 RETN IL37 SH2B3 TRIM54 CREBBP METRNL DAGLA GNAQ FOXO1 INSIG1 PRKAA2 PLCL1 CEACAM6 RYR1 PELI3 VGLL3 SAMD4A MPZ FAIM2 CD8B MED30 CD44 EEF1D CREB3L3 SIN3A AHR SPHK1 CALCA BMP2 CEACAM7 NRIP1 GJC1 PRKAA1 LBP NOP58 NCOA3 ITGB1 SUCNR1 PRKAG3 CYP2E1 ALDH1A3 FCGR1A CIDEB SLN FOXA3 SEMA7A SRSF2 FRZB RFX5 ARNT CASZ1 RIC8B MKX ESRRA HSD11B1 ITGB6 KDM8 FNDC5 STK25 CIDEC F2 UBD FGF19 ERCC2 IARS1 WDFY2 RCOR1 CR1L SMAD7 RALBP1 HDGF CD36 CRTC3 ACADL MAS1 FMR1 BCO1 ESRRG CTSG ADM2 LPL ACOX1 AIF1 H2AZ1 CARD8 IL15 AK1 BSCL2 CYP27A1 PSEN1 FBN1 GNA12 PEBP1 PDCD4 IGF1 PNPLA2 NPPB TGFB3 VDR ANGPTL4 SREBF2 APOA1 CTR9 HTT IREB2 AGXT SENP1 SCAP HMGA1 TAC1 PLN VAX2 ATG5 DIDO1 COL4A3 EHHADH PPARGC1B IL6R PAX1 CLIC1 CYP19A1 GAB1 TET2 NKX2-1 NHLH2 BIRC5 GHRL RXRA ASXL2 TFE3 INSR KNG1 PTPN2 TNFSF12 SUCO PKP2 PYCARD VPS4B ADORA1 CALR PPARD MEF2C APC NR1H2 PTPN1 EPAS1 F12 FLCN GNA15 AGT CMA1 EDNRA COLGALT1 SP100 PSEN2 GNA11 ECI1 EHF LMTK3 HDAC5 DSP ARIH2 STAT3 TBXT RB1 RELA GH1 FOXC2 ITGA1 HMOX1 KCP UCN POPDC2 SMARCD3 TP53 CASP1 TSC22D3 ACOT13 IRS1 SLC22A1 KLF15 DCN MYC RHOA NR3C1 HNF1A YAP1 VCAN SPATA2 TFAM PDX1 EGLN1 E4F1 BDNF LDLR MTOR EBF2 RAC2 FBXW7 PDGFB KLF9 CSF1 LRP1 OGA KLF13 PTEN CEBPA GPR174 HGF MAPT IFT57 UCP2 MAPK8 GSN CBFA2T3 NFYA RUNX2 ABCC8 SMAD3 CEACAM21 MED13 SCARB1 CYP2J2 ASXL1 FECH ZBTB20 H3-4 FOS ZBTB7B INHA MAPK7 FLT4 C1QTNF1 HIF1A MYOCD MICU1 NFYC MAPK9 KLF11 ADORA2A LYZ CEBPB MCU RPTOR RYR2 GPSM3 KRT8 PLA2G5 FANCC NFE2L2 POU2F2 CRTC2 SF1 TF FGF21 NR1H3 ZNF219 KCNA1 KCNJ11 NLRP1 TMPO PLIN1 PITX2 IL13 CCNC NR4A1 CD28 KDM5A CCN2 GDF2 MAP4K4 LEP CPT1C NOLC1 SPDEF PDK4 IL10RA STK11 IL1B PRL F2R CKLF ZHX2 AQP7 CREB3L4 SIGLEC11 DAPK1 STAT5B ERBB2 NR1I2 GALP ANGPT2 TNF MSR1 NR1H4 GTF2F2 FABP4 ALB ENPP2 MTHFR PIK3CG MAPK14 RORC LBH ELF4 APP ESR2 PHF10 GNA14 DMD IGF1R SMAD1 LAMA3 CRTC1 SURF1 BAG4 ADIPOR1 LCN2 NLRC3 CD38 C3AR1 RAD51C IL4R BAIAP2 BMP7 EOMES CD8A SNAI1 NDUFAB1 DLG3 TRPV4 PPP3R1 SP3 DUSP5 CSF3 BCO2 ZEB1 LPIN1 PLCL2 TRAP1 PIK3R1 NCOA1 NAAA HNRNPU RXRG APOE RHO NT5E NR4A3 MYH11 IL25 ITGA4 IGFBP6 ROCK1 PRCP FGF2 VHL TRAM2 SMYD2 ADIPOQ SLC22A2 HCFC1 ALDH1A1 GCM1 FASN SH3TC2 FAS DDR1 IL5 SERTAD2 TGFB1 CREB3L1 GCG NFAT5 RFX1 GRIN1 ATP7B CDK5R1 MITF OSM IGF2BP1 VTN KDM6B DGAT1 PPARG GCK
